Paper: PMC3516550
Source: Rummagene, which extracts columns of genes from supplementary tables. Genes are given as human symbols even where the study used another organism, and not in the table's order.

Column: pgen.1003107.s011.txt--RAD9
Caption: contain the greatest number of genes involved in a cross group interaction (listed in **Table S3**)  Cross-group protein interaction list in pancreatic islet tissue as plotted in Figure 5.(TXT)  Click here for additional data file
Genes (299): NRXN1, EMD, LAIR1, POU2F1, LRPPRC, CSF1R, ACTA2, COL8A1, JRK, PLS3, MGAT5, COL5A2, KCNA2, FGFR2, OXT, ZFP36, LDLRAP1, ITGAL, CTSG, FBN1, SPON1, ICAM5, HTR6, MAF, MMP14, CCL17, IRAG1, AVPR1B, PLD2, HIPK2, DLK1, NID1, EN1, S100A6, LGTN, CD68, MYCN, FLT3LG, C4B, PLPP1, GRB10, PROS1, GNAS, HAND1, DST, IGFBP5, NECTIN1, CD207, LRP2, ITPKA, GAS7, SNCG, USP6NL, IFNA1, SFRP1, E2F1, MYH2, DCN, KDR, ASIC2, MAP2K1, PIAS1, NCOA1, RIMS1, NPY, DPYSL4, STARD13, ATP1B1, SEMA3A, PPP2CA, ST8SIA1, ANGPTL4, RBP1, MAFF, ITGA7, EGR4, IGFBP4, CIT, ISL1, NRP1, NDN, COL1A1, GPC1, PRKG1, CFH, CARTPT, PDIA4, SEC61B, ADCYAP1R1, IL12A, APOE, DCX, LIFR, SP1, CD9, HIF1A, FLT1, CXCR3, IL1RAP, COL11A1, CSF3, JUNB, ARPC1B, NFATC1, AVPR2, NDUFB9, EPS15L1, P2RX7, HK1, SLC2A2, PYY, PLB1, CLSTN1, CHRNA7, BGN, PCK1, ADD2, MYO1B, MBD2, GSTP1, TAF12, MCM3AP, NCOA3, APLP2, LASP1, NR3C2, TGM2, NIPSNAP2, PRLH, ARCN1, CD47, ACKR1, DOCK7, KIF5B, HSPB8, POU2F2, LTBP3, COL14A1, SMARCD1, ITPR2, EGR1, CD74, AVP, SLC25A13, XPNPEP1, MAPK10, NTRK1, LGI1, TGFB2, ADCY6, PPARG, PGR, IGF2, PDGFRB, GHRH, FN1, ANK3, PLCE1, SERPIND1, RBL1, THRA, CTSL, NEFL, BHLHA15, DPM1, PYGB, RAB11FIP4, OXTR, EPPK1, GSN, NOS2, NPB, MMP9, CACNA1B, COL6A2, KIF5A, BCL2L11, PXN, C4A, TEC, DYRK1B, GOPC, SPRY2, HOXD12, CNIH1, ADGRE1, IQSEC1, FOXA2, SLC23A2, TJP1, NCOR1, DNAJA1, PTGER1, TNFSF10, PRKD2, APOD, PPIB, SOX1, RPS6KA1, RUNX3, IER2, EEA1, RAB37, PPP5C, IRS2, COL5A1, DDR2, NR4A1, GRIA3, NCAM1, EDNRA, CRYAB, COL1A2, HES1, ADM2, NEUROG1, EGR2, SLC8A1, F2, CHD3, SEMA3E, GNG12, ENG, SLC4A4, PRKG2, UFC1, NFATC2, COL4A6, PTH, INHBA, IL17F, DOCK1, TRIP6, SFXN3, CCL3, HSD11B1, CYP11B1, TNC, HPGD, AMBP, HSPG2, POSTN, ITGB1BP1, NFIB, MARK4, TGFBR2, SCN2B, PAX2, ADAM9, HPSE, COL6A1, DNMT1, ZHX2, ALDOC, CD274, ZYX, INHBC, KIT, CDK5RAP3, PRKAR1B, HTRA1, KRT14, PCOLCE, ARRB1, APP, DEGS1, GRM2, NPTXR, NOS1, IRF4, REST, NRP2, MOV10L1, SDC1, VEGFC, CAMK1D, GNG4, MXI1, MYH10, PELI2, ASXL1, IL18, CAMK2B, MAFB, GRP, TGFBR3, COL3A1, BIK, SOD3, GAD1, EIF2AK1, JAG1, CCL19, EFNB1, ARPC4, LYPLA1, MELTF, ADCY2, STAMBPL1

Column: pgen.1003107.s011.txt--M6PRBP1
Genes (114): UBQLN2, CSNK2A2, IRF4, BAG3, ATP6V1B1, MXD3, TAGLN3, NECTIN3, FOLR1, SERPINB8, INHBE, PPP5C, NEUROG1, PPP2R3A, SLC4A4, HOXD12, IL1A, ABCB4, GSTM2, GUCY1A1, ATP2A3, GAD1, BTG2, CLCF1, NDRG1, ITGB1BP1, MFGE8, ONECUT2, SCN2A, IL17RD, NCOA3, RAB11FIP3, AGER, DMPK, AVP, NDUFS2, GABRA4, TGFB1, MAF, TAF6L, GRB10, S100A6, MYO1B, SPOCK3, CSF3, RORB, SFTPD, ASGR2, OXT, TNFRSF11B, SOX1, LRP2, MEF2C, SLC2A2, APP, BHLHA15, DACH2, MELTF, HRG, TRIM21, PYCR1, TRIM3, RGS4, DYNC1I1, SDC1, IFNA1, IL36R, MYH10, PTGER1, HTRA2, ARL4D, ZHX2, GNAS, NRP2, NLGN1, EZH2, PTPN13, NPTXR, POU2F2, CALCA, NFATC2, SNX5, SEMA3A, PTPRG, ITPR1, NOS3, LEFTY1, GNG13, AVPR2, SYNE1, PAPPA, EGFR, DNAJA2, WAS, TAF5, LY6D, SMPD1, GAST, PPP2R5D, PROCR, HCRTR1, MBD2, SMARCA1, CBS, MARK4, DAB2, KSR1, H1-1, GSTP1, CAV2, ANXA11, HSPG2, ACHE, PGR

Column: pgen.1003107.s014.xlsx-Sheet1-GeneName
Caption: Table S5. Adipose tissue had many fewer genes with a non-zero TIE-score (listed in **Table S6**)  Ranks of genes with TIE scores in adipose tissue.(XLSX)  Click here for additional data file
Genes (20): MDH2, ADGRL1, NEO1, ROCK2, TMOD2, LRRC59, PDHB, SFXN1, GABBR1, DECR1, INA, CSNK1E, YWHAB, SRC, SLC4A3, ALDOA, TPI1, NBEA, CLASP2, CDKN1A

Column: pgen.1003107.s013.xlsx-Sheet1-GeneName
Caption: number of genes with a significant non-zero TIE score (Table 4, and listed in **Table S5**)  Ranks of genes with TIE scores in pancreatic islet.(XLSX)  Click here for additional data file
Genes (108): MYO1B, IQSEC1, GNAS, MEF2C, PYCR1, NCOA1, PAPPA, EGFR, APP, ALDOC, DPYSL4, HSPG2, CACNA1B, AGER, SDC1, NPY, SLC4A4, IRF4, CAMK2B, NCOA3, PPP5C, GAD1, ITPR1, TNFSF10, SFXN3, ATP1B1, SLC2A2, F2, ACHE, ADD2, DYNC1I1, RBL1, PRKG2, KCNA2, NOS1, MYH10, FN1, HIF1A, CRYAB, PPARG, MAF, INHBA, PGR, GRB10, DOCK7, DPM1, MYCN, AVP, GAST, NDUFS2, E2F1, GSN, NEFL, LASP1, PYGB, NLGN1, PLD2, MMP14, EPS15L1, POU2F1, SLC25A13, NOS3, GRIA3, TGFB1, CALCA, APOE, PTH, NFATC2, PPP2CA, NCAM1, IL18, CIT, IL1A, OXT, LRP2, RPS6KA1, KIT, KIF5B, RIMS1, POU2F2, SP1, PXN, AVPR2, HK1, S100A6, NIPSNAP2, EGR1, IGF2, MMP9, TNFRSF11B, MAP2K1, KDR, TRIM3, JUNB, MAPK10, CDK5RAP3, TGFBR2, CSF3, DNAJA1, SFTPD, IFNA1, NOS2, CCL3, TJP1, GSTP1, DNAJA2, DAB2, LGI1
